Source: Rummagene, which extracts columns of genes from supplementary tables. Genes are given as human symbols even where the study used another organism, and not in the table's order.

Genes (109): ACER2 ACOX1 ACSL5 ASAH2B CERK CES2 CPT2 CROT DGKD DGKG DGKH DHCR7 EHHADH ELOVL1 ERLIN1 ERLIN2 FADS3 FASN FFAR4 FGD6 FNTB GALC GDAP1 GDE1 GPAM GPAT3 GPAT4 GPD1L HILPDA HMGCR HMGCS1 HMGCS2 HSD17B1 HSD17B11 HSD17B2 HSDL1 IDH1 IDI2 IGF2R INSIG1 INSIG2 IP6K2 ITPKB ITPKC ITPR1 ITPR3 ITPRIP LCAT LDLR LIAS LIPG LIPT2 LPIN1 LSR MINPP1 MLYCD MPP3 MVD NCEH1 NPC1 OARD1 OSBP2 OSBPL7 OXSM PALS1 PCTP PHLDA1 PHLDA2 PHLDB2 PHLDB3 PIGC PIGV PIGX PIK3C2B PIK3CD PIK3R1 PIP5K1A PLA2G4C PLAA PLCE1 PLCG1 PLD1 PLEK2 PLEKHA4 PLEKHG3 PLEKHG5 PLEKHG6 PLEKHO2 PLIN4 PPARA PPARD PPARG PPARGC1B PPRC1 SCP2 SGMS2 SGPP2 SLC25A20 SMPD1 SMPD2 SPTSSA SPTSSB SQLE STARD7 THEM4 THEM6 UGCG ZDHHC4 ZDHHC7
Column: CB-004-D2CB00172A-s004.xlsx-lipid_related_genes-genes

Genes (110): ACER2 ACOX1 ACSL5 ASAH2B CERK CES2 CPT2 CROT DGKD DGKG DGKH DHCR7 EHHADH ELOVL1 ERLIN1 ERLIN2 FADS3 FASN FFAR4 FGD6 FNTB GALC GDAP1 GDE1 GPAM GPAT4 GPD1L HILPDA HMGCR HMGCS1 HMGCS2 HSD17B1 HSD17B11 HSD17B2 HSDL1 IDH1 IDI2 IGF2R INSIG1 INSIG2 IP6K2 ITPKB ITPKC ITPR1 ITPR3 ITPRIP LCAT LDLR LIAS LIPG LIPT2 LPIN1 LSR MINPP1 MLYCD MPP3 MVD NCEH1 NPC1 OARD1 OSBP2 OSBPL7 OXSM PALS1 PCTP PHLDA1 PHLDA2 PHLDB2 PHLDB3 PIGC PIGV PIGW PIGX PIK3C2B PIK3CD PIK3R1 PIP4K2B PIP5K1A PLA2G4C PLAA PLCE1 PLCG1 PLD1 PLEK2 PLEKHA4 PLEKHG3 PLEKHG5 PLEKHG6 PLEKHO2 PLIN4 PPARA PPARD PPARG PPARGC1B PPRC1 SCP2 SGMS2 SGPP2 SLC25A20 SMPD1 SMPD2 SPTSSA SPTSSB SQLE STARD7 THEM4 THEM6 UGCG ZDHHC4 ZDHHC7
Column: CB-004-D2CB00172A-s004.xlsx-lipid_related_genes-hgnc_symbol

Paper: PMC10074566
